Paper: PMC5033653 (part 16 of 20)
Gene lists read by software from the paper's tables and supplementary files (Rummagene). Names were converted to human gene symbols, whatever the organism studied; row order is not kept.

Column: NIHMS753666-supplement-2.xlsx-pVA03-GENE_SYMBOLS_CANONICAL
Genes (1909): DUS3L, PLEKHA6, DYNC2H1, SH3BP1, ALK, HS6ST2, MUC13, ERCC6, ZNF549, MYH11, AEN, PDZD8, SRGAP3, YLPM1, RICTOR, BRI3BP, IGSF9, TYRO3, TES, LRRC75B, IL9R, DCHS1, DYRK3, SLC24A1, TCF25, NYNRIN, XIRP2, ZDHHC11, NOX3, PLXNB2, IQGAP1, ACADL, PLG, ZDHHC4, VSTM4, AOC2, SLC45A1, THSD7B, IL20RA, PGPEP1L, PSMB9, ALG13, ZNF700, ANKRD11, RCOR2, TBP, ZFHX4, CLIP2, TPSB2, VTCN1, SYNE2, DDX49, GOLGA6L1, ZNF585A, TUBGCP6, SPMIP4, CDH11, ZKSCAN8, DBF4B, SLC4A11, AHCYL2, CLK3, ZC3H12D, C17orf107, DGKQ, HSF1, PRG2, DNAAF5, ZNF284, CACNA2D3, ADAMTS20, CNTNAP3B, NLRP11, METTL26, SPRN, SYCE2, PLD1, EIF3A, MAS1, MYO1E, ANGPTL3, PLXNB1, LCOR, GLIPR1, ZNF208, BAG6, IRX1, ARNT, PIWIL2, C10orf71, NEB, C8orf34, FEZF1, MAP3K10, ENSA, XKR7, C1QTNF2, SPRY4, FRG1, LRP4, RUFY1, EPHA6, TMEM150B, DPY19L3, TMEM80, ISM2, ARHGEF37, APCDD1L, RERE, PTPN13, FBRSL1, C11orf52, CNTNAP3, WWP2, LTBP2, LYSMD4, FOXD4L6, FAM161A, KRT18, POLQ, KRTAP9-1, BHMT2, CCAR2, PRRC2B, ZNRF1, ANKLE1, OR51A4, RBM12B, P4HA3, BAZ1B, HRNR, GRIK3, ONECUT3, SAMD9, ACADSB, HNRNPDL, GAGE10, ABCA8, SARM1, HSPG2, DBX2, TBC1D8, RCAN2, ACAT1, IGHMBP2, CRLF1, IKZF5, TMEM245, CELSR1, ZNF30, GARIN1A, STAG3, PDCD2, GTPBP3, GTF3C2, BLVRB, GOLGA8R, IFITM5, MROH9, CPEB2, ZFR2, TSC22D4, HERPUD2, NPHP3, FAM20C, HRG, GTF2F1, TMEM67, RYR1, ATAD3A, SPINDOC, KY, SLC6A19, FBRS, SCNN1D, CYSLTR2, PLCL1, FAT4, KRT9, USP13, DHX37, UGT1A5, PSMG1, IRS2, FBXO16, NDUFV3, PRKD1, DCBLD2, CEP112, DSPP, KLHDC4, MUC12, ZNF714, NOTUM, UGT2B7, MYBBP1A, PTPRH, CD248, TENM2, AGFG2, SH3BP4, TFAP2D, DCAF8L2, XXYLT1, SLC9A6, CAPRIN2, DNAH14, DNER, CNOT2, ASMTL, CDON, TMC2, SPATA31E1, VCX3A, ARHGEF10, PCDHB12, KHSRP, IGF1R, ATP12A, PCOLCE2, CCDC88A, MED15, NEFM, RNF135, CFI, PHYH, REXO4, ANKRD9, EPB41L2, MAML2, ZNF365, SLITRK5, MUC7, FOXO6, MROH2B, SDK1, TECTA, FEZF2, TRAFD1, DAB2IP, LILRA6, CCDC63, DOCK6, RP1, SH3D19, DRD5, PREX1, MPDZ, MRPS9, SHC2, LHX3, HPS6, LMTK3, SAPCD1, CSF3R, VWDE, EPHB1, NUTM2G, ZPBP, TBCEL, ZIC5, ZNF766, ASPN, FBXO24, KRTAP4-3, FBXO21, PCLO, SLC67A1, ALMS1, CABP5, KLHL25, VSIG10, MICALL1, FOXR1, MAML1, FABP9, HIVEP1, HLA-B, MOGAT2, DYSF, VPS72, MOCS3, TMEM176A, VSIG2, GOLGA6L6, PCNT, ATL3, NAP1L3, CLSTN1, EXTL3, LIFR, CIMIP4, ENGASE, NEUROD4, MRGPRX1, FLRT1, PPP2R3A, NR2F1, TTLL4, TTR, MAN2B1, LIMA1, OVOL3, POM121, ZNF492, AGBL3, SYCE1, MACF1, ACBD4, ARHGAP33, ADCYAP1R1, OR4C46, ZNF681, MYO16, SKIC3, LMO7, LRP1, JMY, DOT1L, TMEM38B, GADD45GIP1, APLP2, NOP14, RRBP1, FABP7, SEMG1, KRTAP4-2, TIMCC, UBR4, CPSF1, EP300, NBPF15, MYO1C, GDF9, GSG1L, PDIA2, FAM8A1, EID2, TLL2, ANKUB1, ADCY7, PFKL, TMEM139, CIT, ATXN2, UMODL1, EFCAB13, KCNN3, SPMIP11, PCED1A, EFNB1, NRG2, NLRP1, AUTS2, ARHGAP24, OGFR, H1-6, CHD7, STAC2, CRNN, OR2T33, ATAT1, CEBPA, VPS13A, AGER, INPP5K, KLHL31, CNTNAP5, ZNF727, GPSM1, SPEG, CD163, NCR3, EPHA7, MOSPD2, DMBX1, CDHR5, EDC3, CITED2, TSFM, TRAF3IP2, KRT26, FAT3, NPR3, VRTN, ZFYVE16, LPIN2, ARSD, MCM9, PCBP3, EFEMP1, AGAP3, H1-5, CHADL, PPP6R2, DENND4A, TIAM2, KDM5A, HSDL2, HOXA3, APBB1, IGFN1, OR4B1, PEX39, FOXRED2, TRDMT1, ARID2, CBLC, APEH, CCDC149, UGT1A10, ZNF729, RPGR, KRTAP10-7, C9, CLDN16, BRWD1, ARX, MSANTD4, POLM, ZNF143, TSPEAR, ZNF205, CABIN1, F5, ICAM1, GPER1, COL11A2, DNAJC13, RBBP8NL, USPL1, HOXB4, ADCY10, FIG4, CSF2RA, ALPK1, CHD9, XYLT2, LRTM3, PTPN3, ZMYND10, IQSEC3, OR5M3, NUP214, ZNF93, SCNM1, CNBD2, ITPKB, SULF1, CMBL, GLS, RASAL1, IL11, LHX4, OR4X2, DAAM2, FOXK2, ZNF791, LBP, RBM20, PKP1, FIBCD1, MAPK11, ADAD1, TSPO2, TMX2, TRPM3, PLAU, ZNF586, TPR, C8G, SLC8A3, DRC4, KDM3B, IL21R, RANBP9, CRAMP1, SLC34A2, MFF, ZNG1B, ERICH3, SEC16A, FBF1, SLC6A5, NLRP9, TENT5A, PELP1, GAD2, CGB8, HCN3, SAA4, EHBP1, DUOXA1, GOLGA3, ADAMTS8, CLCNKB, CYP3A43, SMG8, UPK3BL1, KHDRBS2, NFE2L3, ABCA4, CLVS2, PRSS27, FRMD3, ZNF529, FREY1, ERCC4, GGT7, CROCC, CSPP1, TTC28, FAM186B, GMEB1, NAV3, NUP93, C8A, PNPT1, RAI1, ANKRD22, FRMD1, ADAM9, AP1G2, RNPEP, CSF1R, ITGAX, LRFN3, TSC22D1, SPDYE1, DTHD1, TRIM48, RADIL, ZNF674, SLC7A13, RETSAT, ANGEL2, CHD1L, MYL11, BLMH, CD5L, ZNF90, CLDN5, UBR3, FMN2, UAP1L1, CREBBP, SP8, SOWAHA, PCSK5, RPUSD1, MUC21, ANKRD34B, CC2D2A, FERMT1, OR4C16, PCDHA8, ZNF571, RPTN, TUBA8, CPED1, CNOT12, HLA-DQB1, TBX4, RAB27A, PLAT, NAGLU, DOP1A, SLC16A7, KRT82, ECEL1, TNRC6B, RALGAPA1, ACAN, ZNF480, SYT7, CCDC120, NPIPB6, DGKH, CACNA1A, KRT76, MADCAM1, SLC26A5, OR2T34, GARRE1, VILL, MUC2, METTL15, CSRNP1, IQCE, ONECUT2, ARHGEF5, PAGR1, ARL13A, GPX1, CCL16, SEMA4B, MC2R, KRTAP4-12, ZMAT1, WDR90, ZDHHC13, SKIDA1, ANK3, OLR1, RELT, WDR45B, WDR62, PDX1, FAM169A, KRTAP1-1, ROMO1, MOGS, TECPR1, PADI3, EDIL3, PLA2G2D, PAPLN, CFAP210, WRN, DDX51, WDR41, RWDD1, RPL3L, MYO1A, ABCD4, PCARE, SLIT3, TMEM247, VCX, RRP12, HARS2, PLB1, NEDD4, SMLR1, ADCY2, SHANK3, ADAM7, FAM187B, BARD1, ITPRIPL1, LRRC37A, KLHL4, TRIOBP, CBL, TBC1D3B, C3, PAQR4, DNAH1, DTX2, CYP4V2, CRYBG3, NABP2, TBL3, TMF1, SLC35E4, F7, GATA3, ZNF516, TSNARE1, BCHE, TTBK1, MICALL2, FUT3, GALNT16, PNKP, PI15, RAD9A, DHTKD1, GLDN, PLEKHG6, GOLGA8K, SP140, SLC36A3, GUCY2D, INO80B, RCL1, AIMP1, ZNF100, EPHB6, LRRC39, SLC30A9, AMDHD1, GOLGA8A, ANGPTL7, AHCTF1, LRP8, AGAP5, AFF1, ZNF844, HAUS1, CHST15, ZDBF2, KRT75, MIIP, OSBP2, ANXA3, CALB2, MAGEE2, FBXO36, USP32, OR2T2, HLA-A, DZANK1, HARS1, INPP4A, CHRND, DACT3, ARL6IP4, KRTAP5-7, BARX2, PIDD1, PLPBP, NOG, LACTBL1, SPATA31A6, CGRRF1, ARSF, ZXDA, AHNAK2, ZNF536, ANO6, SLC7A2, LANCL3, KIF1A, HLA-DQA1, FARS2, SENP5, RPP40, PAH, CCL8, CERKL, CCDC106, FAM178B, ZNF419, GALNT11, CATSPERT, CROT, APPL2, VPS45, CCDC71, GOLGA6A, ADAMTS2, OR2T35, IL1R2, POLG, DIAPH1, DERL2, ADAMTS14, DRD4, DUSP18, TGS1, SAFB2, LIPG, TAX1BP1, DDO, TRPA1, ZNF195, POLR3D, KRTAP10-11, SLC12A8, ACKR2, STAB2, ZSCAN32, MOV10L1, CEP128, ICA1L, ADNP2, KRTAP4-6, CTCFL, ALX4, FAT2, MRPL58, NUDT19, MYO15A, USH2A, ZNF57, KIFC2, INF2, COPB1, IQCH, CCDC89, TMEM207, PUS10, MUC6, KNG1, METTL6, IFNAR1, PCDHA1, SPP1, CCDC159, IFT74, VSTM5, TTC16, ARID1B, C2, SBF2, SIPA1L3, NPBWR2, MMP14, PCIF1, ZNF141, ARMC9, ZNG1A, MAK16, ZNF845, RNF19B, TPSAB1, SNRNP200, BTLA, ABT1, ACO1, SYNE1, FANCA, METTL23, MCM5, SSH2, CDK9, LIX1, LMNTD1, WDR75, SLC7A3, ESYT1, WEE2, PYGM, NWD2, ARFGEF1, SH3GLB1, AKR1C1, MAML3, PTGES2, SLC45A2, SLC2A3, IL2RG, ROBO3, ADAMTS7, PEG3, SLC4A9, TTC27, HMX3, UACA, ZSCAN20, KRT10, PTS, ADGRA3, BHLHE41, CEP295, FRG2, ACSF2, RBM11, KRTAP9-2, NCMAP, ATP13A1, FOXD1, FAM216B, MAPT, SCARB1, AP1S3, COBL, LOC102724971, SLC15A1, PDE3A, AFTPH, SOWAHC, WDR25, SMC1B, AFP, TOP6BL, PRB2, RAX, DCAF17, PARP12, FBXW8, MYO7A, DCT, RIMBP3, RAP1GAP, CBX4, MYH8, DDX52, FCN2, ADAM17, TCHH, CIMIP2A, PXDNL, EPB41L4A, SIN3A, HOMER3, MROH2A, CACNB1, HTT, MX1, NOXO1, ARMC8, NKX2-3, KCNQ5, FRMD5, TEKTIP1, MMRN2, LIAT1, PLEKHH3, ZNF721, MARCHF7, SIRT6, LRRC37A2, OR4C13, ATF6, RSAD1, CASKIN1, KANSL1, NLRP2, SPANXC, MN1, WFDC8, RNF20, FAM13B, MUC19, TLN2, CCDC81, CILP2, ESPNL, PLCB2, HRCT1, ADAM8, AKAP8, NCAPH, AIP, BIN1, QRICH2, SMYD1, MUCL3, DHX8, MBD3L3, NDOR1, GZMB, RAET1G, NME7, CACNA1S, POLH, PRDM9, MMRN1, TICAM1, PACSIN2, SMTNL2, SURF6, RTF2, ZNF224, SERPINB4, PPP4R1, PCDHA11, ATP7B, P2RY8, METTL4, AXIN1, MESP1, ECHS1, SPAG8, ACAA1, TAS1R1, EFR3A, GOLGA8J, FCGBP, CLIP4, ATXN1, APTX, PRSS50, RHBG, TONSL, GLMP, TRMT44, ADCY4, SEC62, BCLAF1, COQ5, LYST, OR4F17, ZFP36, SEMA6B, ZNF646, ANPEP, ZBED4, FBXO11, LAMB4, KIAA1549, YY1AP1, FLT1, ITPR1, KIF3B, ANGEL1, EPB41L4B, FAM120B, NPIPB5, LRRK2, FAAP20, IRF2BPL, RPL14, CCDC177, MLH1, NOTCH4, KRT86, GBF1, CAPN2, YAP1, PCDH8, PTPRQ, SSC5D, UNKL, NCKAP5, LZTR1, ZFYVE27, INTS7, GATA6, SYT12, NBPF1, PGA5, BOD1L1, THOC2, SENP6, RBP3, PIGW, DRC11, TGOLN2, OR2H1, SETD4, KRTAP4-5, PRX, LNP1, GPR179, SCRIB, OR2T10, PGRMC2, KDM6B, NXPH3, TSHZ1, ANKRD52, TEX15, FOXD3, ERAP2, PDE4DIP, CDK5R2, C1QTNF4, SLITRK6, DDX24, GALNTL5, HEATR1, TEPSIN, COL17A1, ATP1A4, KRTAP10-6, OR52B6, SPATA31F1, DOK7, CCSER1, KBTBD13, HSCB, FOXD4L5, APOBEC1, RFTN2, SFMBT2, CMYA5, SNAPC4, CCDC61, NRK, ITGB4, POLE3, CPT1A, ZNF749, FGFR3, SFTPA1, ARHGEF17, HLA-DRB5, BDP1, CENPB, APOBEC3C, GLA, MAGI3, SP9, MLLT3, PILRB, DUOX1, GAL3ST2, SEMA6A, PIGO, SMCR8, DENND2C, ZNF343, SLC12A4, NR4A3, KRTAP5-4, SNTG2, SLC8B1, SUCNR1, SCAMP2, AMZ1, SBSN, SPINK5, TUBAL3, AKAP5, GCN1, NBPF12, TMEM132B, TTC6, IGSF1, PLXNA1, AP3B1, BRD10, LILRB2, RABGAP1L, SLC37A1, OR4Q3, VEZF1, SAMD12, NDST2, PRKAG2, ZC3H6, TSSK2, NISCH, SPEN, ZNF880, VPS37D, PCDHA13, TECTB, HAL, ABCF1, ZNF280C, ZNF440, MDC1, CD38, MSH5, PYROXD1, KIF25, CCR8, KIF26A, CCDC88B, TRIM64B, GOLGA8O, SEC63, ANXA5, CDH26, FBXO46, TDG, MEMO1, ENOSF1, GDF7, FUT5, GOLGA8T, TBCCD1, TRIM35, PROB1, SETD2, GHDC, MAGEA12, KRTAP12-1, POTEG, NBEAL1, KAT6A, PGAP6, SAMD11, SYCP2L, ZNF213, PTGR3, SAMM50, DOCK10, UTF1, KMT2C, UBASH3A, SPTBN4, KCNC3, TTI1, TRPV2, ADAT1, ADAM12, TMEM115, KRTAP5-10, OR11H1, HBS1L, ODAD2, ZNF71, PODXL2, KRT35, TRIM38, FAM241B, NRDE2, PRKRA, NOL11, PLD2, HNF4G, PTBP2, HLA-DQA2, STK33, PABPC1L, C7orf25, RP1L1, STK35, MAP4K2, MAMDC4, DACH1, ANKK1, AXL, C16orf96, SPATS2, BCR, SLC13A2, SIPA1, CFAP77, CPXM2, RTP4, TBC1D3G, PRB1, IL40, HDAC6, CCDC175, DPPA4, MPZ, LRRTM4, NCOR2, PCDHB3, SEMA4D, ICE2, FOXD4L3, YARS1, SH3TC1, GNB4, IL1RAPL2, PIGL, AHCYL1, CD93, GOLGA6L19, NFATC2, PIGT, ATAD3C, SHANK1, SLCO4A1, TMPRSS9, CPZ, ZNF77, ANKRD26, TYK2, OR10G9, ABCA12, CLCN1, TRIB3, PRB4, LIMS1, CEP192, SPACA3, MYCBP2, SHANK2, NWD1, ZNFX1, OR5H2, FREM2, SLC4A2, SORL1, KCNC2, P3H1, GPR84, STAT6, GOLGA8S, IGFBP6, EFCAB6, CYP26C1, AIF1L, RMDN3, CDCA8, LRRC2, REST, CTAGE8, PLBD1, P3H3, PCDHAC1, DNAH6, TNKS, PLEKHG1, DNAH8, COL14A1, C6, CLEC18A, NLRC3, TNFRSF4, GOLGA8N, EXOC3L2, ANO8, RBM15, TMEM232, TPCN1, CNDP1, SRRM2, NOC4L, EDEM2, OR5K1, TTN, UBQLN1, PCDHA7, MYO15B, ZNF850, ZNF660, POTEH, ODF2L, GTF2E2, ECM2, USH1C, TNFRSF10C, OSTF1, CYP2S1, AGAP6, KBTBD8, CISD3, GOLGA8H, THNSL2, ZNF576, PALLD, CCL19, PNPLA3, MEF2A, ATRIP, SON, TRIM15, CEP164, KRTAP4-7, CD109, MMACHC, AGAP4, TMEM175, RGPD4, LSM14B, PLSCR5, DNAH17, NCKAP1L, CYP4F3, ABCC1, CARD11, RAB11FIP3, CDK11B, DPH7, EXD3, DOCK1, ADGRF3, HES6, ARHGEF12, KMT2D, ZNF596, CACTIN, SIRPG, OTUD7A, ASTN2, ZNF345, SIPA1L1, TRIM67, SPAG1, ARHGAP5, SHF, LRP11, PFKFB3, USP42, UGT1A9, FRMPD2, ZNF43, WNT10A, SLC12A2, FAM186A, ATP8A1, KRTAP5-1, MUSK, GOLGA6D, SYNJ1, CTIF, TCFL5, MRTFB, HRC, BCL2A1, DHRS4, MUC3A, BRCA2, SYNPO2L, HGFAC, SYNPO, NIN, DCLRE1A, BSN, BCL11B, SPATA31H1, IMPG2, SLC35A5, ANKRD30A, GOLGA5, DHX16, LILRA1, LONP2, GPR137, SBF1, CTNS, HLA-DRB1, CFAP54, ZSWIM6, ACADVL, ZNF544, KIAA0319L, OR4M1, CXCR1, EXO1, PABPC3, DEPDC7, PIEZO1, TPSD1, RBM28, TLN1, NLRC4, ZNF585B, COLGALT1, ERMAP, CLCA1, MLYCD, ITGAD, CDC42BPG, CATSPER2, POP5, IFNA10, DNAH9, TCOF1, ENC1, SGCZ, RGPD3, BCL2L12, MUC16, PERM1, PCDHB7, PEX5, CATSPER3, SEMA4G, METTL27, CCDC74B, ZNF280D, RGS6, KIF14, INTS4, TRPM5, UBXN6, EXOC6B, ZNF730, SCAF4, BAIAP3, GPC6, GRK7, NACAD, ADAMTS5, PDPR, SPG11, AKAP12, CCDC7, ITGA11, ZNF391, NOP58, ZNF567, TIMM22, TEKT5, ZNF841, MAPKBP1, ELP1, ERAL1, NUP205, PILRA, SLC9B1, OAS3, MUC4, PRPS1L1, ATXN7, CEP152, PTPRT, SUGCT, SLC9A4, KMT2E, TTC7A, ZNF91, ORAI1, POC1A, EPOR, PRKDC, LRRC49, ESRRA, APC2, KIF21B, SCN9A, TRIM50, SLF1, ABITRAM, OR52B2, OR2T29, SPARC, FAM171B, PCDHA12, TGM6, EMX2, CEP250, LRRC31, CFHR2, CCNYL1, DMRTA2, POU6F1, FADS6, GMEB2, ANKRD30B, MYO1G, HTR2A, MAN2A2, TMCO4, TNRC18, TXNDC5, CDC45, UGGT1, SLC13A1, GOLGA6C, PPRC1, ADAM29, BTNL9, MTERF2, CHAF1A, TRERF1, C6orf47, RNF103, EPHB4, DDX21, ANKRD36, CALCR, KIF27, ZNF827, AR, LMOD3, ZNF558, LLGL1, RNF123, PALMD, PGBDF, TAAR6, FAM47A, NPHP4, DECR1, NEDD1, TPM4, IKZF2, ACAD8, PLIN4, ARHGAP9, KLRF2, NOB1, NBPF20, DDX60L, SLC38A12, TAL1, RTBDN, NTRK2, SOX3, RBM34, PHF21A, ADGRL1, MKI67, RESP18, NXNL1, DHX57, PHLPP1, MRPL51, TMPRSS7, TRPM7, PRMT3, PRUNE2, TTLL5, OR4A16, UNG, PIF1, PCDHGB2, GOLGA6L2, DNA2, INTS5, C6orf132, TMEM154, TMEM231, KMT2B, PCDH7, PCDHA10, CHD3, STXBP5L, MRPL54, DIPK1B, PRNP, PRKD3, PITPNM1, LRRC38, AVEN, PKD1L1, CEACAM6, SRP68, RASGRP4, MUC8, PCDHB13, WDR76, WBP2NL, GBP7, KRTAP4-8, ATN1, GABPB1, BMP2K, VPS33A, ZNF546, GAB2, LRP2, RHOT2, CRLF2, PLCB3, ZNF746, ZNF462, TINAG, XBP1, UBQLN3, RNF213, SEC24C, NTRK1, PKD2, PRG4, C19orf38, OR10Z1, LILRA3, PLCB1, POLR3C, COL18A1, DENND6B, ADAT3, SEZ6L2, PACSIN1, SLC25A48, KRT12, UPF2, ZMYM6, ZNF219, ARHGAP4, PRB3, MPHOSPH8, CELA2B, GOLGA8Q, TIE1, SSTR1, IVL, CEP135, DNLZ, G6PC2, MSH3, IK, MYO3A, PRR21, PPP2R1B, SMIM18, SMAP1, FLG, ADAMTS16, ADPRHL1, PKDREJ, RHBDD1, ZNF101, NEO1, ERICH6, CMTR1, ZNF212, COL7A1, KIR2DL1, TCIRG1, LRRC34, TMEM219, ZNF664, SCAND3, GLI1, MFSD6L, MUC17, ASAP2, TRIM24, ADGRA2, ATXN3, ZNF441, TLR5, STK11, DENND4B, ZNF623, MUC22, LACTB, HLA-C, RGMB, TPRX1, DSP, DDX50, LILRA2, ANKRD31, CAPN13, GOLGA6L10, ANAPC5, PTCHD3, RNF220, ARID5B, TMEM8B, DST, NECTIN2, OR5K3, P3H4, REPS1, DOCK9, ZC3H3, SP1, PKD1, PLEKHG3, MMP2, MPRIP, UVSSA, TTLL7, RAPGEF1, BTBD7, SLC10A3, ZNF267, C17orf58, EVL, ZNF429, RBMXL3, MC5R, IMPDH1, C5orf47, AREL1, CFAP46, ABHD17A, MAGEE1, GALNT18, NPIPB11, BICRA, AGTPBP1, EIF4G1, ZBTB7C, YME1L1, ABCA3, JAML, FAM13C, PRAMEF4, GAGE12J, CCDC183, MICAL2, SZT2, EEA1, RIPK3, NOXRED1, TUBA3E, ARMCX4, KRT6B, ZNF804B, EIF4ENIF1, IL10RA, MAP7D1, MAP3K4, SPARCL1, NECAB3, LRRC45, DNAH11, ZNF226, ZNF157, TCF21, AHNAK, CMTM7, SLFN13, PER3, PAK6, CHPF2, DNAH2, FCGR2A, ZNF808, KCNU1, RHNO1, ARID3A, TIRAP, SUV39H1, CC2D1B, VWA3A, GBE1, SNX27, TSC2, RMP64, CTNNAL1, GAGE2A, ZXDB, NTSR1, IKBIP, ATP5F1B, GALNT7, ERAP1, MYO7B, RNF149, GPR107, TSC22D2, PCNX1, RNF148, PHKB, MPHOSPH10, FAF1, ATXN10, SETD1B, ZNF626, GALNT5, PDGFRL, OTOG, EMG1, MTUS1, FLNB, PRAMEF22, ME2, KLK11, AKNA, DARS2, GP1BA, PDE7B, POTEE, PCDHB15, ZAN, CYFIP1, PRDM12, CTAGE1, ESX1, JMJD1C, ADAMTS18, FLG2, KLHL23, ZNF425, KRTAP5-5, CBR4, FOXD4L1, TBXA2R, MED16, SLC34A3, NBPF10, COL4A3, PCNX3, TBC1D3C, NEFH, SLC43A1, TXNDC2, LDB3, PRAMEF1, DNAH10, CAMTA2, PHRF1, PARP3, ITPRIPL2, CPSF7, LZTS3, RBFOX2, FAM47C, SYVN1, FOXO3, TSHR, SORT1, SHOX2, NOP9, LMF2, FUT4, PSMD5, SEMA4C, OGDHL, KMT5A, GAREM2, MYLK2, EHBP1L1, SHQ1, LRP5, ZNF230, IARS1, ALPG, HTATSF1, PPP1R3E, AHSA1, MYH7, PCDHA5, FERMT2, CDX2, ZNF511, EVPL, TRABD2B, TMEM128, SLC9A5, CEP85, OR10J5, SULT1C2, USF3, ATP8B1, SPTBN1, PEX6, ENAM, TNFRSF18, SAMD1, PHC3, GMPR, FBXO5, OR5F1, MAD1L1, NIBAN3, ABCB10, ZNF154, DHRS2, NEU4, CHST14, USP17L18, MFSD12, RAD51B, ZNF708, TBC1D31, ATG2A, WDR36, MRC2, DLX6, OTUD6B

Column: NIHMS753666-supplement-2.xlsx-pVA04-GENE_IDS
Genes (1638): FMO4, HES6, GRIN3B, AGAP3, SPAG9, KRTAP4-7, SLC16A11, TNXB, KRT10, EFR3B, PIGG, IQCN, LIAT1, IZUMO3, PITPNM1, CPB1, ZNF646, CGREF1, CIMAP1D, ZNF827, L3MBTL1, SRSF12, INTS11, MEX3D, NRG1, BTN3A3, DCAF13, MACO1, CCR8, GGN, TRAK1, PRRT4, TTC21B, CRYGA, NBPF1, DUOXA1, ADAMTS2, RFLNB, HMG20B, OR2T35, OR13C9, GRB14, TTC16, MYDGF, ATXN10, GBA1, LARP7, HSF1, GLYATL3, DELE1, PRAMEF1, GPSM1, EIF5B, PLA2G4E, BASP1, COBL, TUBE1, PAPLN, KRT86, DCC, CUL4B, KRTAP4-2, RUNX3, PFKP, TSC2, KRTAP5-7, TIMCC, CYP3A7, TRMT61B, COL3A1, KIF1A, LLGL2, CLCA1, ATN1, CYP2D6, NUP210L, MUC19, PLXNB1, MPRIP, ZNF541, COL18A1, CCDC177, SLC4A2, DHX35, LRRC47, NBEAL2, KIAA1614, PLEKHH3, FAM184A, ITIH5, KRTAP9-1, OR6B2, ICA1L, MIGA1, SLC46A3, DHX32, SYT15, DBF4, COQ6, APC, TDG, DGLUCY, KIF4B, DAB2IP, SYNE2, AGAP5, ATP2C2, PRP4K, SDCBP2, OR4C13, CCDC90B, PRAMEF7, ZNF641, MARCHF8, AKAP13, RYR3, LILRA6, PCDH15, SPRN, LTF, MMRN1, DNAH2, SERINC1, CFAP251, ENTPD1, RALGPS1, PDLIM5, DENND4B, ECEL1, OR7A5, ZNF71, MED12L, XPO5, MYOM2, CDHR1, EHBP1, KCNH8, CDH15, HHAT, OR51E1, RBM44, TRAF7, CEBPE, MAGEC1, KRI1, EVL, PYGO1, RPF1, KMT2D, PTER, SH3GL2, LATS2, ABCD3, IL12RB2, STX8, TAF3, BDP1, MYBPC3, TCF21, ATXN1, PIEZO2, RPL5, ZMAT1, MAFA, CDH13, LNPEP, GUCA1C, KRT18, PTTG1IP, CACFD1, CPNE7, HIRIP3, DMRTA2, SIX5, CACNB1, ZFP37, KCNC3, TEKTIP1, RP1L1, RTTN, SORCS2, NACAD, NID2, CNTN6, MAGT1, MSLN, FRMD1, FZD6, DNAH7, GOLGA8H, ABCC12, KLRB1, HEATR1, EHBP1L1, THAP3, HDAC5, PIGF, SON, ABCD2, ADH1B, WDR27, SLC44A4, CCDC40, SGSM2, CHD3, ZSCAN20, UCHL5, RYR1, KCTD10, NUTM2B, PLCB3, HMX1, NCKIPSD, HLA-DPB1, CDC123, TTN, PLEKHD1, TMEM132A, ZAN, NEIL1, PLEKHG4, KRTAP10-10, PIEZO1, KLHL13, HYDIN, CUBN, SLC25A47, GALP, ARSD, CSF1, GOLGA8M, STK32B, PLAU, RAD50, CEP19, TIPIN, BCORL1, CCDC190, ITGA10, CCDC12, OR2T34, POLDIP3, RIMS2, MSH6, HLA-DQB1, PP2D1, MMP14, GRK5, RBMXL3, MUC21, ANAPC2, TRMT9B, AR, RPA3, MARCHF10, PARVB, HLA-C, SV2C, SLC45A1, FAM47A, BLVRB, MCM3AP, ADGRL1, SPINK1, HIP1, IL27, POR, ZPR1, WWP2, RRS1, PCLO, OR2B2, MTCL2, FRAT2, PKD2L1, ARHGAP5, PLD2, ASAH1, KDM1B, ZNF493, TNFRSF11A, RAPGEF4, POMZP3, XKR9, DISP3, SYNM, ANKLE1, CHKB, PEDS1, TTLL6, AXIN1, MEGF8, AJAP1, ESRRA, IQSEC3, RBFOX2, AVEN, FOXN4, OR10C1, AFDN, NUP210, GUCY2D, GOLGA8S, ARHGEF18, GALNT11, RIN1, TSPAN10, SHANK3, EVI5, MUC5B, PCDHA1, SBF1, CPSF2, NDUFB10, GARIN3, PADI3, MCM6, CEP128, TXNDC2, GAPVD1, MTMR9, BLTP3A, IGSF9, LRRC63, RERE, UNC13B, TAL1, SIN3A, TATDN1, RGS3, DGKE, CDK5RAP2, CLP1, C2CD3, PRB2, CCDC89, LRRC61, FANCA, CCNJ, SLC49A3, OR4C6, PSMD9, TIFA, ANO9, DSPP, NEFH, MAP3K10, TNRC18, NDUFAF5, WNK4, VAX2, FUCA1, YY1AP1, GAREM2, ATXN2, DCAF8L2, PTPN23, CHDH, NUP93, GSDMB, LRCH4, RHOU, ADPRHL1, ACSS2, BCAS3, MOV10L1, RXRB, ENTPD7, GOLGA8T, DNAAF2, NBPF4, PRR23C, APCDD1L, R3HCC1L, TYRO3, CSRP3, NOB1, TEPSIN, CELSR2, DHX38, SLITRK5, ARHGAP24, TPD52L2, KRT77, NOC4L, TESMIN, ATP2B4, ITGA3, MMS22L, MPO, PREX1, SELENOO, GTF3C4, TXNDC16, RSPH6A, SYMPK, ZNF571, AUP1, KMT2E, CLDND1, DRC2, OVOL1, AFAP1, MBOAT4, HGS, SERINC2, WFIKKN1, DNAH17, ZHX3, ABCB6, LNP1, MVP, TACC3, KMT2C, TRIM43, SLC25A34, KCNQ3, TOP2A, MAP7, BRF1, CD101, STING1, OR1S2, HERC6, VSTM1, HIVEP1, RGS12, RRP12, YLPM1, CLTCL1, ZNF609, TDRD3, TOR3A, NPIPB4, PTPRC, RRP15, OR4F17, ENO3, C8orf90, PRODH, PIM1, VCX3A, HAO1, GNLY, KRTAP5-4, GPR6, AK7, TRANK1, GTPBP8, RCC2, SPEG, ADGRL3, PTH2R, APOL4, GOLGA3, CHMP2B, COL7A1, ADCY5, PHF3, CARD10, SLC38A4, CST8, MYH1, NFKBIB, ARHGEF10L, NOP9, PPP1R12A, LAMA5, ST8SIA6, C1orf116, ADAMTS20, SMARCA2, SEMA4G, SRRM4, SEC14L3, DEFA6, LPA, JMJD4, PLA2G4D, HECA, KLHL29, ANKRA2, S100A11, C2CD5, GDF7, LRP5, KRTAP10-11, CLSTN3, DHX37, ARHGAP22, ZFP42, ANKRD26, ALPK2, FLG2, CLIC4, POLD1, NEU4, KIF1B, MISP3, RNF183, FN1, ASPM, ARHGAP9, NPIPA8, BSN, CFTR, KCNK13, ARMH1, DST, TBC1D13, SH2D3C, ZBED11, PLCH2, NLRP14, MYADM, SPDYE4, PCDHGB4, SCAP, PACS1, ATP6V0B, KRTAP5-1, GPRIN3, SLC25A16, ABCC8, RGPD4, TNFRSF13B, MGAT4D, PPP6R1, PCDHA8, PRRC2C, SCN9A, MUC4, RANBP3L, TRIO, POLRMT, PNPLA3, BOD1L1, PEX5, MEP1B, GOLT1A, ASPN, SKIDA1, NUCLEOLIN, MDGA1, KRT78, ZNF66, ACSS3, GDF11, ADA, AFF2, COL11A1, KPNA7, NIPA2, PDZD2, FKBP14, BMS1, SHC2, GLIS1, SLC29A4, TRAPPC14, HLA-DQA2, ZNF729, SP3, ATXN7, SLC12A7, PCNT, C11orf24, TRAPPC9, SOX21, RGS11, HEXD, DNAH9, CAMKK2, ANKRD61, KNDC1, AHNAK2, STK17B, GLP2R, NOMO1, KIF26A, HLA-DRB1, FBXO10, MYO3A, TPR, CLEC18A, IGFLR1, CTRC, PDCD11, RSBN1, OSBPL6, RYR2, CES5A, PFKFB3, IGDCC4, CNTN5, TRNT1, MAML1, MCC, ZNF582, MRPS9, PDPK1, TICAM1, PDZD8, AXDND1, OPRM1, LCE2B, MUC22, OR6C70, ACTMAP, RND2, GTF3A, SPANXC, ZC3H13, GSTM5, KRT81, LRP2, WDR19, COL4A2, NDUFV3, ABHD18, ADCY4, STK26, SH3TC1, TEFM, ZIC5, CREB3L1, ARID1B, MPZL3, MTF1, ARHGEF38, RBPMS2, VCX, PER3, TULP4, DOCK2, HR, TNFRSF10A, GAA, ANKRD2, TLE6, CAPN10, FAM187A, ATRIP, WNT5B, ALKAL1, MS4A14, SVEP1, ALDH18A1, SCARB2, PIGQ, DNMBP, BST1, RPS6KL1, DENND2C, FGF1, GID4, ADAM29, CHTF18, PCMTD2, MAN1A1, MYO15A, MUC6, DNAH5, DRC11, ZFYVE28, FOXO6, WARS2, SAFB2, MTR, ST14, HKDC1, GOLGA6B, PACRGL, TMPRSS15, IPO7, TMEM115, EML5, UGT3A2, MCM8, CLIC6, ANKRD42, MAGEB10, KDM4A, EYA2, OLFML3, KCNH6, KRTAP5-10, OR3A2, PANK4, NWD1, DIAPH3, ITGA9, CER1, GPX1, SLC25A20, SPTY2D1, MYO1H, EP400, PCDHGB1, LUZP1, SPTBN4, HLA-A, CDCA2, JHY, RNF25, SHMT1, TJP3, POU2F1, ACSM3, PDIA2, ZKSCAN3, SERPINF2, NEDD4, NPAS4, CYP24A1, LRRC49, FAM78B, IDUA, ADI1, STRA6, ROBO2, SSC4D, NACA, NAP1L3, UGT2B17, CACHD1, CFAP73, OR7D4, PABPC3, BRCA1, ZNF750, SIRT1, HSPG2, DBNL, IZUMO2, FAM8A1, VPS13B, CENPB, OGFR, CSNK1D, C9orf85, APOB, LTBP3, CPNE2, HNRNPDL, PLBD1, FAM9A, MUC16, TMEM128, PKDREJ, FPGT, NAT14, COX6C, ZC3H12D, MEFV, VTCN1, RBM6, KIF25, TNIP3, ZNF154, SUCLG2, SPEF2, SLC26A9, CDH19, WDFY4, ALB, BBX, EIF5, DYNC2H1, TRPM4, PNLIPRP1, ENDOV, LURAP1L, DNAH10, PRSS16, NUDT19, CEP170, ICE1, TUBA3D, APH1B, OPALIN, URB2, CCNP, CGNL1, DLEC1, NHSL2, MGAT5, PHF21B, CYP1A2, FAM174B, VPS37C, ABHD17A, CCDC170, ZNF217, ITPKC, NCAPG, MSTO1, WDR25, ANO4, CCDC141, RBBP8NL, ABCB1, EPS8L3, KRTAP4-8, CHKA, KDM6B, ATXN3, DOCK1, USP43, DOCK7, BRD1, MPPED1, HSD17B4, FADS2, ZNF740, RNF19B, FAM47C, PIK3R5, PCDHGA4, COL4A1, TRPM5, ERICH6, LDHB, ZNF681, GBP3, SLC7A1, CREBBP, FADS6, VPS72, ONECUT3, MAD1L1, RET, TBC1D2, TCOF1, RAX, MKI67, ATOH1, SMPD1, FSCB, APEX1, CDH10, HRC, VPS54, QRICH2, NFATC2, DDX11, ARFGEF2, ATP8B3, CFI, SLC19A1, TBP, PGA3, ZNF568, CDH2, DCHS1, IGFBP2, ESYT3, SLC12A1, BRSK2, NPEPPS, REXO1, SFSWAP, SEMA6D, IFT88, METTL21C, ANKS1A, DYSF, SPHK1, INTS10, MFHAS1, FSIP2, OR1F1, ALG13, NLRC5, HAGH, SERPINA3, HAL, PTPN21, SAMD9, CDHR5, HOXB3, XRN1, ABCC10, FLNB, TLK2, SLC25A48, KNSTRN, BAIAP3, NPHS1, CANT1, DNAH14, ATM, CDH5, OSBPL5, TRIM64B, KLHL28, MRGPRD, KLHL31, PALLD, WASHC5, POMGNT1, EFCC1, PANK1, PDE4DIP, AKNA, ZNF844, SHC1, ALPG, ARAP1, HRNR, CD177, RELN, ZNF846, HSPH1, TRRAP, FOXJ1, SAA2, NDUFS2, ETV2, VCAN, FGF4, WBP11, ZNF415, TOP3A, ADAMTSL1, PRR15L, GPR107, INPP5F, SYCP2, SBK3, AHNAK, BABAM2, PRAMEF2, UPK1B, TEAD4, POM121, WFS1, BRI3BP, ST8SIA4, SCN3A, GMIP, HLA-DQA1, SPHKAP, CFAP77, PRDM9, PCNX1, DGKQ, GLIS3, KEAP1, AGAP1, NLRP5, SEC23IP, RANBP17, PRMT2IP, HMCN1, PLSCR5, CNOT2, MYOM1, CNOT6, ABCA3, F5, POMC, GLYATL2, SIPA1L2, RSPO2, PPP1R3D, MMP19, OR2A7, ANKZF1, THOP1, CPED1, MCM4, PCDHA3, TAF6, PEAR1, ARHGEF40, HNRNPUL1, COL24A1, IL17RC, SCN5A, CHD9, PCDHGB6, COL5A1, AFF4, SMARCC1, DNAJC13, CYB5D1, IL17RA, WIPF3, TNNI3, KSR1, TMOD4, ZNF700, NKX2-3, DAAM2, INHBE, ISOC2, MDC1, LRP1, SLC5A9, MYH14, CD244, RO60, MUC17, ZNF208, FH, PIP5K1C, SKA3, FBXO41, MUC2, BEGAIN, AGRN, R3HDM4, SI, MMP21, ANKK1, SIGLEC1, AGAP4, TGM3, INPP5D, FAM120B, C3orf62, ENGASE, ERAP2, PAPPA2, CNTNAP3B, GASK1A, CHERP, GDNF, NCAM2, VEZF1, LMBRD1, INTS4, COL5A3, NLRP7, HELQ, DPY19L4, SEC14L4, FAM20C, SFI1, IL7R, KRTAP4-3, RESF1, NOTCH4, EMILIN3, CDR2L, MED13L, KCNH2, TARS1, CARD14, SETD6, RGPD3, NEB, SYNGAP1, IL17RE, SGO1, OBSCN, SLA, AGMO, RAD54B, HOXA9, TMEM132D, GPR142, DDX31, LIG4, KAT6B, OR2W1, PTPRJ, IVL, MED25, H3C13, CRYAA, CBFA2T3, CFHR5, ITIH2, SLC22A16, TTC6, C11orf96, AMY1C, C10orf53, TMCO4, OIP5, PRAM1, LRRC14, ZNF687, MTNR1B, SPEN, WNT1, OR8U1, ZNF512B, IRAK3, ERI1, UNC93B1, ZNF682, CXCR1, PLXNA2, SAMD1, PSKH2, MON1B, ACAD11, ZC3H3, SAXO6, LAMA2, P2RY6, ZNF383, OR2T29, KRT25, WDR49, AMMECR1L, UBL4B, ITPR1, TMEM41A, ZNF525, THAP7, CEP152, SLC25A28, RIOK1, ACY3, BCAP31, FMN1, THAP8, GNRH2, RPS6KC1, MRPS7, RECQL4, P2RX7, NUP50, FIZ1, ZNF479, FLT4, LIG3, LAMB2, DEAF1, GEMIN4, THNSL1, TRPV6, GPC6, PRKD1, MIB2, MAPK3, PLEC, SLC38A11, MUC7, HRCT1, TMUB1, ADAMTS7, FAM194C, GAN, B3GLCT, GUCY1A2, CORIN, SELENOI, CCDC59, RGL3, EXOC3L1, MYO18B, GRK7, FYN, SRSF6, THADA, CHST15, ZNF469, MN1, LRRC37A, MRPL21, NFKB2, MS4A15, CRMP1, PACC1, C1orf167, MMP9, CSPP1, CHST11, NCF1, SLC9A2, SAMM50, NAA25, BLVRA, HAPLN3, POTEJ, DNAH11, TRIOBP, DAG1, GOLGA6C, CFAP126, GOLGA8O, HECTD4, BAZ1A, ACOX3, BCLAF1, PSG1, TMEM25, MIS18BP1, RPL14, MFSD6L, LZTS3, PRDM11, RAD9A, SEPSECS, RPH3AL, NBAS, GAB2, CDH24, MAMDC2, NT5DC2, PANK2, CDH23, RHBDD2, FHIP2A, SORBS1, CHRM3, GZMM, REEP4, WWC2, FASN, ZC3H18, ADAM33, KRT71, MRPS35, IFNA4, ALMS1, PKP4, TRMT13, SZT2, FAM186A, PRDM15, RAB11FIP1, SPTBN5, MGA, CUTA, ADAM18, THSD7A, SLC25A23, DCHS2, NGEF, ADGRV1, CASKIN2, LTBP4, SPPL2A, KCNN3, CNTN2, ANO10, SLC6A16, GLIPR1L2, ARHGEF5, SLFNL1, PDE11A, USP29, CACNA1F, NPIPB12, SFTPD, ZNF772, HTR3D, RAI1, FBN3, LY6G6C, PLXNA1, TENT5A, TAS1R1, HLA-B, RRBP1, SLC7A8, AVL9, VARS1, PSORS1C2, SARM1, CARMIL3, KIF16B, HLA-DRB5, CEP131, GCAT, NSD3, HELZ2, CLCN7, SIPA1, PCF11, CCDC166, SCN10A, ZSWIM5, MADCAM1, FRMD3, SPATA46, SPINT2, LARP4B, ZNF417, TNFRSF13C, EPB42, SPAST, WSCD1, PLK4, SUN1, APBA1, GATM, ABCA12, NCOR2, FAM151A, ZNF716, VKORC1L1, LPIN1, SH2B2, PRR12, CIRSR, NIT1, P3H3, INSL4, MMEL1, TAF1C, PILRB, LBHD1, WDR81, BRWD1, FAAP20, FAM149A, PGAP6, MACF1, SCRIB, HIC2, CHRNA3, EPHA8, FCHSD1, HDLBP, UTP6, ENTREP3, AQP12A, AJM1, TAS2R3, MDN1, ZNF57, MAS1, CYP2E1, ALPK3, TRIM59, C1orf159, CNOT1, TMC6, NOD2, ULK4, DLC1, IGF1R, KRTAP4-11, ZNF90, ACO1, CBX2, SRP68, CES1, ARMC3, SLC7A13, KIAA0408, ARMCX4, ZNF552, PCDHA12, NLE1, CYP4B1, CDK11B, MAGEA8, CACNA1A, APEH, SNAPC1, ADCY9, DIDO1, MOK, CDC23, LARS1, VCP, LRRC37A2, ENTPD2, DMRTC2, ZNF141, AKAP6, TAF7L, AGAP6, SEPTIN7, FER1L6, HERC2, LRRC37A3, CITED2, N4BP2L2, TCHH, PDS5A, FHAD1, PGLYRP2, ODF2L, OR1J4, TSHZ2, OTOG, ZNFX1, PPP2R3B, TNFRSF10C, DPYSL4, IGIP, PSG8, GADD45GIP1, MMP17, NBEAL1, DSCC1, ARHGAP35, LAMA1, SDHAF1, LRTM2, GHSR, PTCH2, PRKCSH, DNTT, SYTL2, OSGEP, CHEK1, ANKRD31, PEG3, DTX1, ZFHX4, ASCL1, NUP214, PRG4, KIF14, SPAG17, OR52B2, ASTN1, FGF5, ZNF37A, DLAT, TSPY8, SEMA6A, ANKFN1, FAT4, KCNK4, MSH2, DRD4, MIEF2, DQX1, FBRS, BAG5, MMP20, KRTAP1-1, PRAMEF4, EXOC6, SHOX2, TMPRSS11E, NIN, UMODL1, ZNF549, INF2, AIFM3, DIAPH1, FNDC9, PCDH12, CEACAM5, SBSN, FANK1, SLC9A3, SLAIN1, PTPRN2, GAGE2A, EXOC2, ZDHHC11, PRLH, TET2, MUC12, SMIM3, ENG, OR51A4, MGRN1, NOTCH3, USP17L18, PCDHB3, NOL11, USH1C, ATPAF2, CUL7, USH2A, SLC12A4, GIMAP5, MARF1, ETV5, SH3RF2, POLK, MEAK7, HOXA10, DLGAP4, C1S, GIMAP4, POTEF, CLDN23, PPFIA4, KRTAP10-6, F12, CORO6, LINS1, TTF2, BAZ2B, TMEM145, MUCL3, ARHGAP30, NOL4, TENM4, SACS, KRT9, A2ML1, CFAP46, WDR70, REV3L, ACKR2, TREX1, ARHGEF17, TACC1, KRTAP5-5, SELP, SLC14A2, HTT, SKI, SRPRA, MAGEA1, CCRL2, METTL17, SORCS3, PRB4, PKD1L1, CFAP184, TUBB8B, OTOF, ZNF91, KRTAP10-12, SARDH, RND1, OR11H1, ZNRF3, DYNC2I1, ABI1, FLII, FOXD4L5, ARHGEF16, FOXD4L3, FUBP3, FBH1, RAB40A, CDK18, KDF1, SMURF1, CNPPD1, FAT1, DSG3, PIAS3, TEAD3, KRTAP10-1, MAML3, ZNF14, ZNF341, SUPT3H, TPSD1, LRRK1, GPR42, HPSE2, SEMA6C, SLTM, ABCA2, KIF27, MRPL35, KCTD3, GOLGA8Q, CD63, SYNE1, HK2, ITGA1, HAO2, AGT, PLCD4, TOP2B, DCDC2B, POU6F2, CFAP92, KRTAP5-8, FAABTP, RASGRP1, CPAMD8, ZGRF1, CCDC183, ZNF747, TUBA8, KRT76, ZHX2, FOXN3, BICC1, BAIAP2L1, SNRNP70, ZCCHC8, SUN2, TOR1AIP1, ZNF442, MTERF1, NMT2, LTBR, ZNF280D, CYP2A7, DPEP2, RAB37, SLC22A31, PHLDB3, TPSAB1, SMIM21, ATR, ALG8, MAN2B1, LILRB5, ZNF366, PRKRA, LRTM3, VASN, TMEM231, PRDM12, LCMT2, FLG, ADRA1D, PHC1, FIBP, GCSAML, MZT2B, OSBP2, BPIFB2, BACH1, NUP188, USP17L2, ABHD4, SPATA31D1, ZNF205, TG, NXF3, SLC22A1, MANEA, LRP12, PCSK5, SRA1, CPEB1, GPATCH1, DFFA, ULK1, BICRA, PLPPR3, ATRN, ANK2
